Paper: PMC13545749
Source: Rummagene, which extracts columns of genes from supplementary tables. Genes are given as human symbols even where the study used another organism, and not in the table's order.

Column: v1.xml-Table_1-Gene_alteration
Genes (17): SDHAF2, TERT, SDHB, SDHA, ATRX, MAX, KIF1B, EPAS1, NF1, VHL, SLC25A11, SDHD, SDHC, EGLN1, TMEM127, FH, RET
